Paper: PMC9405736
Source: Rummagene, which extracts columns of genes from supplementary tables. Genes are given as human symbols even where the study used another organism, and not in the table's order.

Column: biomedicines-10-01943.nxml--Target
Caption: therapy, as demonstrated by the many preclinical tumor models and Phase I/II clinical trials (**Table 1**)  Molecular targets and inhibitors in the lipid metabolism pathway for cancer therapySREBPsACLYACCsFASNSCD1ACSS2SLC25A1CPT1ADGAT1SOAT1
Genes (8): ACLY ACSS2 CPT1A DGAT1 FASN SCD SLC25A1 SOAT1
